Source: Rummagene, which extracts columns of genes from supplementary tables. Genes are given as human symbols even where the study used another organism, and not in the table's order.

Genes (5): CCL2, CCL5, CXCL5, ICAM1, IL6
Column: pone.0090649.pdf-0-Unnamed_0

Paper: PMC3946252
